Gene lists read by software from the paper's tables and supplementary files (Rummagene). Names were converted to human gene symbols, whatever the organism studied; row order is not kept.

Genes (16): SH3RF2, SERPINB7, OGFRL1, TCHHL1, ZNF114, MBOAT2, PPP4R4, ALDH1L2, CEACAM19, ARL4D, AIM2, FMO1, EGFR, CDH3, FOSL1, NFE2
Column: 41598_2023_50740_MOESM14_ESM.xlsx-Supplemetary_Table_2-Supplementary_Table_3_Cox_regression_analysis_result_of_16_significant_genes
Caption: 16 genes had significant findings from cox regression survival analysis (Supplementary Table **3**)  Supplementary Table 3

Paper: PMC10764961
